Gene lists read by software from the paper's tables and supplementary files (Rummagene). Names were converted to human gene symbols, whatever the organism studied; row order is not kept.

Genes (10): RNF19A, RPS19, RPL6, RPS17, ITIH2, TAT, PEBP1, GATM, ZNF787, KIF1B
Column: Data_Sheet_1.docx-0-Supplementary_Table_1_HEV_sequences_with_genomic_rearrangements_used_to_analyze_features_of_inserted_fragments_3
Caption: one harboring a fragment of GATM and the other harboring a fragment of PEBP1 (**Supplementary Figure S1**)  Click here for additional data file

Paper: PMC7004952
